Gene lists read by software from the paper's tables and supplementary files (Rummagene). Names were converted to human gene symbols, whatever the organism studied; row order is not kept.

Genes (40): ASXL1 BCORL1 BRAF CBL CEBPA DNMT3A EP300 ETV6 EZH2 FLT3 GATA2 HNRNPK IDH1 IDH2 JAK3 KDM6A KMT2A KMT2D KRAS NOTCH1 NPM1 NRAS PHF6 PRPF40B PTPN11 RAD21 RUNX1 SF3A1 SF3B1 SMC1A SOCS1 SRSF2 STAG2 TET1 TET2 TP53 U2AF1 U2AF2 WT1 ZRSR2
Column: 41375_2021_1153_MOESM7_ESM.xlsx-Variants-Unnamed_1
Caption: AML, previously reported as oncogenic and likely-oncogenic somatic events [6] (Supplementary Tables S2b and **S7**)  Supplementary Table 7

Genes (207): ABCB4 ADAMTSL3 ADARB2 AFAP1 ANKLE2 APC ARHGAP1 ARHGEF1 ARID1B ASMTL ASXL1 ASXL3 ATP10A ATP8A1 ATRX BAIAP2 BCOR BCORL1 BCR BTLA CBFB CCND3 CDC73 CDCA8 CDH13 CEBPA CNTN4 COL20A1 COL4A2 COL5A2 CREB1 CREBBP CSMD3 CTNNA1 CUL4A D2HGDH DCC DCLRE1C DGKI DMD DNMBP DNMT3A DPYD DSP DUSP22 EIF3B ELOVL2 EPHA7 ERAP1 ESCO1 ESCO2 ESPL1 EZH2 F5 FGFR3 FLT3 FOXP1 FREM2 FZR1 GATA2 GOLGA3 GOLGA6L2 GREM2 GRID1 GUCY2D H3C3 HCK HDAC4 HLA-DRB5 HMCN1 HMGB1 HS3ST6 HSD3B1 IDH1 IDH2 IGF2BP3 IKZF1 IL7R INTS3 IRAK1 JAK1 JAK2 JMJD4 KDM3B KDM4C KDM5C KIF4B KIT KLF2 KRAS KRTAP10-1 KRTAP4-6 L2HGDH LATS1 LEF1 LHX1 LIN37 LPP LRP1B LRRK2 MAP1B MAP3K2 MAP7D2 MCCC1 MCPH1 MED12 MLLT6 MSH6 MSRA MUC8 MYB MYOM2 NCOR1 NEB NF1 NFATC1 NFKBIZ NKAPL NLRP9 NPM1 NRAS NXPH3 OCA2 OR2T33 PCDHA1 PCDHB14 PCDHB4 PCDHB6 PDCD11 PEAK1 PEG3 PFAS PKHD1L1 POLR1A PPIL2 PPP2R5A PTK2B PTPN11 PTPRG PYM1 RAD21 RAG1 RAPGEF1 RELN REV3L RIMS2 RNASEH2B RNF213 RP1L1 RUNX1 SALL4 SCN3A SCUBE2 SEC14L1 SERPINA1 SETD2 SF3B1 SI SLC19A3 SLC30A5 SLC9A2 SMC1A SMC3 SMYD1 SP1 SRSF2 STAG2 STAT6 STIM2 SUZ12 SYNE2 TACC2 TCEAL2 TDRD6 TENT5C TET1 TET2 TFPI TGM7 THADA TLR4 TLR5 TLR6 TNFAIP1 TNFRSF11A TNFRSF14 TNFRSF19 TP53 TREH TRO TSC1 TSHR TTC28 TXNDC2 U2AF1 UNC5C VRK2 WDR64 WDR7 WHAMM WT1 WWOX ZDHHC14 ZNF541 ZNF626 ZNF629 ZNF835
Column: 41375_2021_1153_MOESM4_ESM.xlsx-Sheet_1_-_exomeCalls_MarcRDM-Unnamed_1
Caption: order to capture the complete intragenic mutational burden (Fig. 1A, Supplementary Tables S2 and **S3**)  Supplementary Table 3

Genes (13): ASXL1 CEBPA DNMT3A FLT3 IDH1 IDH2 KIT KRAS NPM1 NRAS RUNX1 TET2 WT1
Column: 41375_2021_1153_MOESM5_ESM.xlsx-Sheet1-Unnamed_6
Caption: of recurrent somatic mutations were validated using orthogonal sequencing (Supplementary Fig. S2; Supplementary Tables **S4**)  Supplementary Table 4

Genes (9): DNMT3A ESCO2 FLT3 NPM1 NRAS PTPN11 TET2 TP53 WT1
Column: 41375_2021_1153_MOESM9_ESM.xlsx-ST9b-GENE
Caption: study, serial specimens were available for further clonal progression assessment (Supplementary Tables S2c and **S9**)  Supplementary Table 9

Paper: PMC8357838
